Paper: PMC5017130
Source: Rummagene, which extracts columns of genes from supplementary tables. Genes are given as human symbols even where the study used another organism, and not in the table's order.

Column: srep33042.nxml--Target_gene
Caption: The upregulated microRNAs included miR-3180-5p, miR-3189-3p, miR-369-5p, miR-4283, miR-4287, miR-4323, miR-483-3p, miR-501-5p, and miR-552-3p (**Table 1**)  The changed microRNA, target mRNA and the function of mRNAADARB1CDK10NOX4ADARB1 LEPREL1LYNADARB1 BMP4PBRM1DERL2MDM4EMP1CDH13
Genes (9): DERL2, LYN, PBRM1, CDK10, EMP1, MDM4, NOX4, CDH13, ADARB1
